Gene lists read by software from the paper's tables and supplementary files (Rummagene). Names were converted to human gene symbols, whatever the organism studied; row order is not kept.

Genes (128): RASGRF1, ST8SIA5, IFI44L, SAA4, TAL2, GJC2, TPH1, KCNAB1, FREY1, B3GALT5, TMEM74, IFI27, PCDHB4, ZNF695, ESRRB, XAF1, KCNK15, CILP, RASD1, IL19, CRYM, KLF2, FABP4, DNAJC12, FCGBP, SPRR2F, CEACAM7, SELL, KIAA0319, SLC26A9, NBL1, ABHD1, NFAM1, SGIP1, EMILIN2, TMEM151B, HTRA4, TNIP3, ICAM2, GPR78, SEMA3G, S1PR4, SHBG, LRRC69, CD6, CELF5, CCL20, PTPRQ, RNF17, SPINK6, AGBL3, ALOX15, GABRR2, PFKFB1, IL2RG, EGR2, LY96, BEST4, DAPL1, SYCP3, B3GNT6, CCL2, GPR141, PLA2G4E, LRRC34, DACH2, IGFBPL1, COL6A3, TAT, CAMK4, SPTSSB, SYT5, SPRR2D, S100A7A, SGK2, TAS1R3, IL17C, GPR143, S100A7, ESR2, TLR9, CAPN9, UBAP1L, SYP, IGFBP5, CTRL, ANO2, CCIN, CCDC160, GOLGA6L9, AFF2, SERPINB10, CSF3, MX1, IQGAP2, IL6, CXCL5, SERPINC1, GRIN1, AQP7, ZBTB16, RBM44, UPK1A, LMO3, IL36G, ABCC6, AKAP19, ASPRV1, SPATA19, SNED1, CSF2, IFI6, IL36A, KCTD8, ACVR1C, MYO1F, PRCD, DDIT4L, HEY2, DUSP2, LCTL, DNAH17, ATP8B4, SPRR2E, PTPRCAP, NOTCH4, DRP2, CD93
Column: JMV-93-1950-s001.docx-0-Symbols

Paper: PMC7753709
